Paper: PMC11177407
Gene lists read by software from the paper's tables and supplementary files (Rummagene). Names were converted to human gene symbols, whatever the organism studied; row order is not kept.

Column: 12935_2024_Article_3386.nxml-Table_1-Cancer_Types
Genes (42): ACVR1B ALG3 CCND2 CCNJ CD24 CDKN1A CERS2 CLDN1 CTHRC1 CYP19A1 DUSP1 E2F2 E2F5 FGF1 HBEGF HK2 HMGA2 IGF1 IGF2 IGF2BP1 IL6 ITGB3 KRAS LIN28A MAP3K2 MAP4K3 MAPK6 MMP11 MYC PAK1 PBX3 PGC PGRMC1 POSTN SALL4 STAT3 TGFBR1 TMED5 TP53 TWIST1 WNT1 YBX2

Column: 12935_2024_Article_3386.nxml-Table_1-Target_Gene
Genes (11): ADAMTS8 BCAT1 E2F1 EBF1 EZH2 HMGA2 IL6 MAP4K4 MTDH PBX3 WNT1
